Paper: PMC8830939
Gene lists read by software from the paper's tables and supplementary files (Rummagene). Names were converted to human gene symbols, whatever the organism studied; row order is not kept.

Column: DataSheet1.xls-Supplementary_Table_S1-Supplementary_Table_S1_Sixty_ferroptosis-related_genes_and_their_characteristics
Caption: Click here for additional data file
Genes (60): ABCC1, ACACA, ACO1, ACSF2, ACSL3, ACSL4, AIFM2, AKR1C1, AKR1C2, AKR1C3, ALOX12, ALOX15, ALOX5, ATP5MC3, CARS1, CBS, CD44, CHAC1, CISD1, CRYAB, CS, DPP4, EMC2, FADS2, FANCD2, FDFT1, FTH1, G6PD, GCLC, GCLM, GLS2, GOT1, GPX4, GSS, HMGCR, HMOX1, HSBP1, HSPB1, IREB2, KEAP1, LPCAT3, MT1G, NCOA4, NFE2L2, NFS1, NOX1, NQO1, PEBP1, PGD, PHKG2, PTGS2, RPL8, SAT1, SLC1A5, SLC7A11, SQLE, STEAP3, TFRC, TP53, ZEB1

Column: DataSheet1.xls-Supplementary_Table_S2-Unnamed_1
Caption: Click here for additional data file
Genes (28): B2M, BACH2, BTLA, CCL16, CCL17, CCL5, CD1A, CD2, CD4, CD40, CD83, CD8A, CLEC4C, CMA1, CXCL10, DDX4, EVI2B, GPR146, HLA-E, IDO1, IFNG, IL12RB2, ITM2C, KLRC1, PDCD1, PMCH, PRF1, VSIR

Column: DataSheet1.xls-Supplementary_Table_S2-Unnamed_2
Caption: Click here for additional data file
Genes (26): BANK1, CCL22, CD19, CD1E, CD226, CD274, CD38, CD58, CD68, CXCL13, CXCR3, GZMA, HLA-A, HSD17B11, IFIT1, KLRF1, LAG3, LAIR2, LAMP3, MS4A2, PLAT, SELP, TBX21, TMPRSS6, TPO, VSIR

Column: DataSheet1.xls-Supplementary_Table_S2-Unnamed_3
Caption: Click here for additional data file
Genes (23): AHR, BLK, CCL1, CCND1, CD160, CD209, CD27, CD70, CD8B, CLEC5A, CTLA4, CTSC, CXCR5, GZMB, HLA-C, IFIT2, KDM6B, LGALS9, SMAD2, TAP1, TGFBR2, THEMIS2, TPSAB1

Column: DataSheet1.xls-Supplementary_Table_S2-Unnamed_4
Caption: Click here for additional data file
Genes (18): BTLA, CCL13, CD244, CD28, CXCL10, CXCL2, CXCR6, CYBB, GLYR1, ICOSLG, IFIT3, IL3RA, LAPTM4B, LGMN, MEGF9, PDCD1LG2, STAT4, TNFRSF9

Column: DataSheet1.xls-Supplementary_Table_S2-Unnamed_5
Caption: Click here for additional data file
Genes (16): CCL14, CD274, CD38, CD40LG, CD79A, CXCL13, FUCA1, GATA3, HLA-DQB1, ICOS, IRF7, MNDA, NECTIN3, PLAUR, SLAMF1, TFRC

Column: DataSheet1.xls-Supplementary_Table_S2-Unnamed_6
Caption: Click here for additional data file
Genes (17): AIM2, CD79B, CD80, CTLA4, CXCL9, F5, GPNMB, HLA-DQB2, ICOS, IL12RB2, IL26, IRF8, ISG20, NLRP12, RNF145, TGFBR3, TNFSF14

Column: DataSheet1.xls-Supplementary_Table_S2-Unnamed_7
Caption: Click here for additional data file
Genes (16): FCRL1, GNLY, HAVCR2, HLA-DQA2, HS3ST2, IL11RA, LILRA4, LTA, MMP7, MX1, NETO2, PADI4, PDCD1LG2, SLAMF1, TIGIT, TNFSF15

Column: DataSheet1.xls-Supplementary_Table_S2-Unnamed_8
Caption: Click here for additional data file
Genes (16): ADAT2, CCL11, CSF2, FCRL3, GZMB, HLA-DQA1, ICAM1, KLRD1, LAG3, LGMN, MX2, PHEX, SELL, TIGIT, TNFRSF18, TNFSF18

Column: DataSheet1.xls-Supplementary_Table_S2-Unnamed_9
Caption: Click here for additional data file
Genes (15): CD70, CHST2, HLA-A, HVCN1, IFNG, IL4I1, IRF4, LAIR1, MMP9, MX2, PLD4, RSAD2, TNFRSF25, TNFSF4, TRANK1

Column: DataSheet1.xls-Supplementary_Table_S2-Unnamed_10
Caption: Click here for additional data file
Genes (14): CTLA4, CXCL9, HLA-DMA, IL12A, IL33, PRKCQ, PTCRA, RALGPS2, TIGIT, TM4SF19, TNFRSF4, TNFSF10, TNFSF8, TNFSF9

Column: DataSheet1.xls-Supplementary_Table_S2-Unnamed_11
Caption: Click here for additional data file
Genes (9): ANXA1, CXCL12, FCRL5, HLA-DOB, ICOSLG, IL12B, NFE2L3, TNFRSF8, TNFSF9

Column: DataSheet1.xls-Supplementary_Table_S2-Unnamed_12
Caption: Click here for additional data file
Genes (8): CXCL10, HLA-DRB1, IRF1, KIR3DL1, LIMA1, SIRPG, TLR2, TNFRSF9

Column: DataSheet1.xls-Supplementary_Table_S2-Unnamed_13
Caption: Click here for additional data file
Genes (8): BMPER, CD86, HFE, IL1R2, LPXN, PLA2G2D, PRF1, TNFSF14

Column: DataSheet1.xls-Supplementary_Table_S2-Unnamed_14
Caption: Click here for additional data file
Genes (7): BMP8A, HLA-B, ICOS, IL2RG, ITGA2, PDCD1, STAT1

Column: DataSheet1.xls-Supplementary_Table_S2-Unnamed_15
Caption: Click here for additional data file
Genes (7): CCL5, CXCL11, HLA-DRB5, HSDL2, LAIR1, MX1, TBX21

Column: DataSheet1.xls-Supplementary_Table_S2-Unnamed_16
Caption: Click here for additional data file
Genes (6): HLA-DOA, HMOX1, HTATIP2, IL21R, LCK, TNFRSF8

Column: DataSheet1.xls-Supplementary_Table_S2-Unnamed_17
Caption: Click here for additional data file
Genes (6): CD276, FKBP1A, HLA-DPB1, IL17B, TNFSF15, TRAF3IP3

Column: DataSheet1.xls-Supplementary_Table_S2-Unnamed_18
Caption: Click here for additional data file
Genes (6): CD86, HLA-DRA, TIGIT, TIRAP, TNFRSF14, TNFRSF9

Column: DataSheet1.xls-Supplementary_Table_S2-Unnamed_19
Caption: Click here for additional data file
Genes (5): CCR8, IDO2, IL33, ILF2, MAL

Column: DataSheet1.xls-Supplementary_Table_S2-Unnamed_20
Caption: Click here for additional data file
Genes (5): CD276, CX3CR1, LILRB1, LTA, PTGES

Column: DataSheet1.xls-Supplementary_Table_S2-Unnamed_21
Caption: Click here for additional data file
Genes (6): CCR8, CD40, DOK2, HLA-F, SLC35F2, TNFRSF12A

Column: DataSheet1.xls-Supplementary_Table_S2-Unnamed_22
Caption: Click here for additional data file
Genes (6): CD6, HLA-G, IL21R, SCARB1, TNFRSF4, TNFSF12

Column: DataSheet1.xls-Supplementary_Table_S2-Unnamed_23
Caption: Click here for additional data file
Genes (6): AHCYL1, CD14, CSF3, HLA-DMB, PAG1, TNFSF14

Column: DataSheet1.xls-Supplementary_Table_S2-Unnamed_24
Caption: Click here for additional data file
Genes (6): BLNK, HHLA2, HLA-DPA1, LAX1, SOCS2, TNFSF4

Column: DataSheet1.xls-Supplementary_Table_S2-Unnamed_25
Caption: Click here for additional data file
Genes (5): BMP3, CD244, ETV7, IFIT3, PLEK

Column: DataSheet1.xls-Supplementary_Table_S2-Unnamed_26
Caption: Click here for additional data file
Genes (5): BCL2L1, CD274, CX3CL1, PIK3CD, RETNLB

Column: DataSheet1.xls-Supplementary_Table_S2-Unnamed_27
Caption: Click here for additional data file
Genes (5): BMP5, HAVCR2, IFIT2, RRAGB, SLAMF1

Column: DataSheet1.xls-Supplementary_Table_S2-Unnamed_28
Caption: Click here for additional data file
Genes (5): ACSL4, CD27, CXCR2, ISG15, XCL1

Column: DataSheet1.xls-Supplementary_Table_S2-Unnamed_29
Caption: Click here for additional data file
Genes (5): BTLA, CHRNA6, GPR171, OAS2, TNFRSF10D

Column: DataSheet1.xls-Supplementary_Table_S2-Unnamed_30
Caption: Click here for additional data file
Genes (5): BATF, BMP2, LGALS9, REL, XCL2

Column: DataSheet1.xls-Supplementary_Table_S2-Unnamed_31
Caption: Click here for additional data file
Genes (5): CXCL14, LAX1, OAS3, TBX21, TMIGD2

Column: DataSheet1.xls-Supplementary_Table_S2-Unnamed_32
Caption: Click here for additional data file
Genes (5): ADPRH, CCL28, CD2, CD28, CD44

Column: DataSheet1.xls-Supplementary_Table_S2-Unnamed_33
Caption: Click here for additional data file
Genes (5): CD48, CD53, CXCL3, PPARG, TNFRSF4

Column: DataSheet1.xls-Supplementary_Table_S2-Unnamed_34
Caption: Click here for additional data file
Genes (5): ANKRD10, BMP6, BST2, KLHL6, TNFRSF25

Column: DataSheet1.xls-Supplementary_Table_S2-Unnamed_35
Caption: Click here for additional data file
Genes (5): CCL21, CD274, CD40LG, OAS1, SLAMF6

Column: DataSheet1.xls-Supplementary_Table_S2-Unnamed_36
Caption: Click here for additional data file
Genes (5): ADORA2A, CASP1, CD40, CXCL9, NOX1

Column: DataSheet1.xls-Supplementary_Table_S2-Unnamed_37
Caption: Click here for additional data file
Genes (5): CCL23, LY75, PLA2G2A, SIT1, VTCN1

Column: DataSheet1.xls-Supplementary_Table_S2-Unnamed_38
Caption: Click here for additional data file
Genes (5): CD160, IFIT1, IL6, NPTN, TNFRSF4

Column: DataSheet1.xls-Supplementary_Table_S2-Unnamed_39
Caption: Click here for additional data file
Genes (5): CD44, CD79A, IFITM3, SSTR3, TNFRSF18

Column: DataSheet1.xls-Supplementary_Table_S2-Unnamed_40
Caption: Click here for additional data file
Genes (5): CD247, GRSF1, IL17RD, IL1RN, TNFSF18

Column: DataSheet1.xls-Supplementary_Table_S4-Supplementary_Table_S4_Expression_profiles_of_FRG_in_GSE43837
Caption: Click here for additional data file
Genes (58): ABCC1, ACACA, ACO1, ACSF2, ACSL3, ACSL4, AIFM2, AKR1C1, AKR1C2, AKR1C3, ALOX12, ALOX15, ALOX5, CBS, CD44, CHAC1, CISD1, CRYAB, CS, DPP4, FADS2, FANCD2, FDFT1, FTH1, G6PD, GCLC, GCLM, GLS2, GOT1, GPX4, GSS, HMGCR, HMOX1, HSBP1, HSPB1, ID1, IREB2, KEAP1, LPCAT3, MT1G, NCOA4, NFE2L2, NFS1, NOX1, NQO1, PEBP1, PGD, PHKG2, PTGS2, RPL8, SAT1, SLC1A5, SLC7A11, SQLE, STEAP3, TFRC, TP53, ZEB1

Column: DataSheet1.xls-Supplementary_Table_S6-Supplementary_Table_S6_FRG_expression_profiles_in_other_metastatic_sites_among_breast_cancer_patients
Caption: Click here for additional data file
Genes (7): ACSF2, FTH1, GOT1, HSBP1, MT1G, NQO1, SQLE

Column: fgene-12-819632.nxml--Gene
Caption: upregulated in the BCBM compared with BC tissues, and 7 genes were significantly downregulated (**Table 1**)  Significantly differentially expressed FRG in BC and BCBM tissuesDPP4HMOX1GLS2CD44ACO1ALOX5KEAP1LPCAT3G6PDCSPEBP1FDFT1HSBP1TFRC
Genes (5): HMOX1, HR, KEAP1, LPCAT3, PEBP1
